Gene lists read by software from the paper's tables and supplementary files (Rummagene). Names were converted to human gene symbols, whatever the organism studied; row order is not kept.

Genes (7): SIRT7 SIRT2 SIRT6 SIRT1 SIRT3 SIRT4 SIRT5
Column: fonc-14-1384928.nxml-Table_1-Sirtuin; fonc-14-1384928.nxml-Table_2-Sirtuin

Paper: PMC11211395
